Paper: PMC11397505
Gene lists read by software from the paper's tables and supplementary files (Rummagene). Names were converted to human gene symbols, whatever the organism studied; row order is not kept.

Column: sciadv.adi7673_sm.pdf-0-Target
Genes (21): ACO2, ALDOA, CD24, CD44, CS, DVL2, DVL3, ENO1, FH, GAPDH, HK2, IDH2, LDHA, LRP6, MKNK1, MMP3, MPC2, NDUFA10, NDUFS1, PDP1, SDHA
